Gene lists read by software from the paper's tables and supplementary files (Rummagene). Names were converted to human gene symbols, whatever the organism studied; row order is not kept.

Genes (9): DIO3, C5, MAB21L3, DIO2, C7, C6, PLEKHM1, C4A, C3
Column: 12888_2016_Article_936.nxml--Unnamed_0

Paper: PMC5011808
